Gene lists read by software from the paper's tables and supplementary files (Rummagene). Names were converted to human gene symbols, whatever the organism studied; row order is not kept.

Genes (8): ALK BRAF ROS1 RET KRAS ERBB2 MET EGFR
Column: jptm-2023-11-01.nxml-Table_3-Gene

Genes (5): ERBB2 KRAS POLE BRAF NRAS
Column: jptm-2023-11-01.nxml-Table_7-Gene

Genes (7): ALK KRAS PALB2 ERBB2 NRG1 PIK3CA ROS1
Column: jptm-2023-11-01.nxml-Table_9-Gene

Genes (10): MDM2 SMARCB1 KIT CDK4 MET ALK PDGFRA TSC2 IDH1 PDGFB
Column: jptm-2023-11-01.nxml-Table_17-Gene

Paper: PMC11261170
